Paper: PMC11770114 (part 1 of 2)
Source: Rummagene, which extracts columns of genes from supplementary tables. Genes are given as human symbols even where the study used another organism, and not in the table's order.

Column: 42003_2025_7571_MOESM3_ESM.xls-Figure_1A-FEATURE_ID
Genes (1272): AAAS, AAGAB, ABCB4, ABCB7, ABCC1, ABCC5, ABCC8, ABCD1, ABCF2, ABHD5, ABL1, ABLIM1, ACAP1, ACAT1, ACER3, ACLY, ACP3, ACP5, ACTR6, ADA2, ADAM10, ADAM22, ADCK1, ADGRL4, ADIPOR2, ADISSP, ADNP2, AFF4, AGBL5, AGPAT4, AGPAT5, AK3, AKNA, AKT1, ALDOC, ALG1, ALG13, ALG8, ALS2, ALYREF, ANGEL1, ANK1, ANKRD27, ANKRD65, ANOS1, ANP32E, AP3M2, AP4E1, AP5M1, APPBP2, ARAF, ARAP2, ARAP3, ARF5, ARFRP1, ARHGAP31, ARHGAP35, ARHGAP4, ARHGEF26, ARHGEF5, ARHGEF9, ARID1B, ARL2, ARL6IP5, ARMC1, ARMC8, ARMCX2, ARMCX3, ARPC3, ARRDC3, ARRDC4, ARSD, ASF1A, ASF1B, ASH2L, ASPH, ASTE1, ATAD2B, ATAD5, ATF3, ATF7IP, ATG101, ATG2B, ATG4C, ATOSB, ATP13A1, ATP2A3, ATP5MJ, ATP6AP1, ATP6V1H, ATRX, ATXN7L3, B3GALT5, B4GALT4, BAIAP2L1, BAMBI, BBC3, BBS9, BCAP31, BCL11A, BEX1, BFAR, BID, BIRC5, BLMH, BLTP3B, BMAL2, BMP2, BMPR1A, BMS1, BNIP3L, BRAP, BRAT1, BRCA1, BRD8, BRD9, BRF2, BRINP1, BRK1, BST1, BTBD7, BTN2A2, BUD23, BZW2, C12orf57, C1GALT1, C8orf33, CAB39, CACHD1, CALB1, CALML6, CAMK1G, CAPN1, CAPN7, CAPRIN2, CARM1, CARMIL1, CASP2, CASP6, CASP8, CASP8AP2, CAV1, CBL, CCAR1, CCAR2, CCDC134, CCDC88A, CCN1, CCNB2, CCNE1, CCNY, CD38, CD4, CD40, CD44, CD59, CD74, CD79B, CD99, CDC14B, CDC27, CDC34, CDC45, CDC6, CDCA4, CDCA5, CDIPT, CDK1, CDK13, CDK14, CDK17, CDK5RAP1, CDK5RAP3, CDKL5, CDKN1A, CDT1, CELSR1, CEMIP, CEMIP2, CENPM, CEP128, CEP89, CER1, CERK, CFAP20, CFDP1, CGNL1, CHCHD2, CHD1, CHD6, CHD8, CHDH, CHID1, CHMP1A, CHMP4B, CHPF2, CHPT1, CHRNA3, CIAPIN1, CIB2, CINP, CKAP4, CLASP1, CLCN4, CLDN7, CLDND1, CLK1, CLPTM1L, CLTCL1, CMTM6, CNMD, CNOT6, CNOT7, CNTLN, CNTN1, COA4, COCH, COL11A1, COL1A2, COL4A2, COL9A3, COMMD6, COPS2, COPS3, COPS5, CORO1C, COX6A1, CPD, CPEB3, CPNE1, CPOX, CRABP2, CRAMP1, CREBBP, CRELD1, CRLS1, CRMP1, CRNKL1, CS, CSNK1D, CSNK2A2, CSRP2, CSTF1, CSTF2, CTCF, CTDSP1, CTDSP2, CTNNA2, CTNNAL1, CTSA, CTSZ, CUL4B, CYB5A, CYB5R4, CYLD, DAD1, DAPK2, DARS2, DAZL, DBNDD1, DBP, DCPH1, DCTD, DCTN5, DCX, DDB2, DDX18, DDX49, DDX54, DECR1, DEPDC1, DERA, DERL1, DGAT2, DGCR2, DGLUCY, DGUOK, DHCR7, DHRS1, DHRS2, DHRS7, DHX29, DHX33, DIP2B, DKK3, DLEC1, DLG1, DLG3, DLST, DNAH9, DNAJB1, DNAJB11, DNAJC25, DNAJC5, DNAJC7, DNASE1L1, DNMBP, DNMT3A, DOK5, DPF1, DPF2, DPM1, DPY19L3, DRG2, DSC2, DSN1, DUSP12, DUSP13B, DYNC2I1, DYNLRB1, DYSF, E2F2, E2F3, EBI3, EBPL, ECHS1, ECI2, EDA2R, EDEM2, EDN1, EEF1A2, EEF2K, EFR3B, EIF4A3, EIF4EBP2, EIF6, ELAVL1, ELK1, ELOVL4, EMC10, EMC3, EMC9, EMD, EML1, ENPP4, EOGT, EP300, EPB41L2, EPB41L4B, EPB41L5, EPHA8, EPHX1, EPHX3, EPN1, EPS8L2, ERAL1, ERC1, ERCC8, ERGIC2, ERGIC3, ERMP1, ERP44, ERVH48-1, ESD, ESYT1, ESYT2, ETS1, ETV1, ETV5, ETV7, EXOC5, EXOSC3, EXOSC5, EXTL3, FABP3, FAM114A2, FAM120A, FAM124A, FAM13B, FAM168A, FAM199X, FAM32A, FAM3A, FAM76B, FANCI, FANCL, FAR2, FARP2, FBL, FBXL19, FBXO21, FBXO30, FCF1, FDXR, FGD1, FGF4, FGFR3, FGFR4, FGFRL1, FHL1, FIRRM, FKBP5, FLNA, FLOT2, FLT4, FMR1, FNDC3A, FNIP2, FOSL2, FOXC1, FOXH1, FRG1, FSTL4, FTSJ1, FUCA2, FUNDC1, FUNDC2, FURIN, FYN, FYRD1, FZD3, GABRA3, GADD45A, GALC, GALNT1, GAPVD1, GATAD2A, GATB, GCFC2, GCLC, GCLM, GDF15, GDI1, GEMIN2, GINS1, GIPR, GIT1, GLA, GLRX2, GLRX3, GLS2, GMCL1, GMIP, GMPS, GNAO1, GNB5, GNPNAT1, GNS, GOLM1, GOPC, GPATCH1, GPD2, GPKOW, GPR63, GRIK3, GRIN2D, GRK3, GRPR, GRWD1, GSKIP, GSPT2, GSTO1, GSTO2, GTF3A, GUCY1B1, H1-0, HACL2, HADHA, HAS3, HCCS, HDAC3, HDAC6, HDDC2, HEATR5B, HEBP1, HEBP2, HECW1, HELLS, HEPH, HERC1, HES1, HIC2, HIPK2, HIVEP1, HIVEP2, HLA-C, HMG20A, HMG20B, HMGN5, HMMR, HNRNPH2, HPF1, HSD17B10, HSD17B6, HSF2, HTATIP2, HTR1D, HTT, HUS1, HYAL2, ICAM3, ICAM5, ID2, IDH3G, IDI1, IDS, IFNGR1, IFT88, IGBP1, IGDCC4, IGFBP4, IKBKB, IKZF2, IL32, ING3, INO80, INPP5A, INPP5D, INPP5F, INTS9, ISL1, ISOC2, ITGA5, ITM2B, ITSN1, JADE3, JAG1, JUN, KANSL3, KAT7, KCNN1, KCNN2, KCNQ2, KCNS1, KCTD10, KCTD17, KCTD3, KDELR1, KDM5A, KDM5C, KDR, KEAP1, KIF11, KIF15, KIF26A, KIF4A, KIF9, KITLG, KLHL13, KLHL4, KLHL5, KMT2A, KMT2C, KMT5B, KNOP1, KPNA1, KPNA3, KRAS, KRT19, KSR1, KXD1, L1CAM, L3MBTL2, LAMP1, LAMP2, LAMP3, LARP1B, LAS1L, LCP1, LDAF1, LGALS1, LGMN, LGR4, LIMA1, LINGO1, LPAR2, LPCAT3, LRP1, LRP4, LRP6, LRP8, LRPAP1, LRRC8A, LSM5, LSM7, LSS, LTBP1, LY75, LYRM2, LZTS2, MACROH2A1, MAEA, MAGEA4, MAGED1, MAGED2, MAML1, MAN2B1, MAN2B2, MANBAL, MAOB, MAP1B, MAP2K3, MAP2K4, MAP2K6, MAP3K13, MAP3K4, MAP7D3, MAPK14, MAPK3, MARCKS, MATR3, MBD3, MBOAT7, MBTPS2, MCRS1, MCTS2, MCUB, MCUR1, MDM2, ME1, MEA1, MED13L, MED14, MED17, MED22, MED23, MED25, MEF2A, MEGF10, MEGF8, METAP1, METTL22, MEX3C, MFAP3, MFF, MFGE8, MID1, MLH1, MMD, MNAT1, MON2, MORF4L1, MPRIP, MRC2, MRPL11, MRPL16, MRPL22, MRPL32, MRPL39, MRPL43, MSANTD3, MSH4, MSI2, MSL3, MSN, MTAP, MTCH1, MTIF3, MTMR2, MTMR4, MTMR7, MTRR, MXRA8, MYCBP2, MYEF2, MYH14, MYH16, MYL9, MYLIP, MYLK, MYOM2, NAA10, NAA60, NAP1L4, NBDY, NBPF3, NCBP3, NCLN, NCOA1, NCOA4, NCS1, NDC80, NDRG3, NDUFA1, NECTIN1, NEDD4, NEDD4L, NEFH, NEK9, NELFCD, NELL2, NEO1, NET1, NFATC3, NFYA, NGDN, NIN, NIPA2, NKAP, NLE1, NLGN4X, NLRP2, NMRK2, NNAT, NOA1, NOL11, NOMO1, NOMO3, NONO, NOP10, NOTCH3, NOX4, NPEPPS, NPLOC4, NPPB, NQO2, NRF1, NRM, NRSN2, NRXN3, NSDHL, NSMCE4A, NSUN2, NTHL1, NTMT1, NTN4, NUBP1, NUDCD3, NUMB, NUP155, NUP160, NUP205, NUP37, NUP50, NUP62, NUP88, NUP93, OARD1, OAZ2, OBI1, OCIAD2, OIP5, OPA1, ORC2, ORC6, ORMDL1, OS9, OSBPL5, OTUD5, OVGP1, OXA1L, P4HA1, PACSIN2, PAF1, PAFAH1B1, PAIP2B, PAK4, PAPSS1, PAWR, PBDC1, PBX1, PCBP2, PCDH18, PCID2, PCNA, PDCD10, PDGFA, PDIA3, PDK2, PDK4, PDP1, PDPN, PEG10, PEPD, PERP, PEX5, PFDN4, PGAM1, PGRMC1, PHF20, PHF23, PHF3, PHIP, PHKA1, PHKB, PHLDA3, PHLDB1, PHLDB2, PHLPP1, PHRF1, PIAS1, PIBF1, PICALM, PIGB, PIGS, PIGU, PIH1D1, PIK3C3, PIN4, PIR, PITPNA, PITPNB, PITRM1, PLAU, PLAUR, PLCB4, PLCG1, PLEKHA5, PLEKHA8, PLEKHB1, PLEKHG6, PLEKHH1, PLEKHJ1, PLEKHO1, PLK2, PLK3, PLOD3, PLPPR3, PLXNA2, PLXND1, PMPCB, PNPLA3, PNPLA4, PNPLA6, POLA1, POLB, POLD1, POLD3, POLDIP3, POLE, POLG, POLR1H, POLR2B, POLR2F, POLR2J, POLR3B, POMT2, PON2, PORCN, POU3F1, PPA1, PPP1R12A, PPP1R12B, PPP1R13B, PPP2R1B, PPP2R2A, PPP2R3C, PPP4C, PPP4R1, PPP6C, PPWD1, PRCP, PRDM1, PRDM14, PRDM4, PREX2, PRICKLE3, PRKACA, PRKAR2B, PRKCH, PRKCQ, PRKCSH, PRORP, PRPF19, PRPF38A, PRPS2, PRSS21, PRUNE2, PSEN1, PSMA3, PSMC2, PSMC5, PSMC6, PSMD5, PSMD6, PTAFR, PTGFRN, PTOV1, PTPA, PTPN13, PTPN21, PTPN4, PTPN9, PTPRA, PTPRD, PTPRS, PUDP, PVR, PYGB, RAB15, RAB17, RAB21, RAB27A, RAB2A, RAB34, RABEP1, RABEPK, RABGAP1, RABL6, RAD1, RAD18, RAD51, RAD51AP1, RAD52, RAE1, RALA, RALY, RANBP3, RAPGEF1, RASSF8, RBM12, RBM14, RBM23, RBM28, RBM3, RBM41, RBM42, RBM6, RBM7, RBP1, RBPMS, RC3H2, RCN2, RCOR2, RDX, RECQL, REPS1, REX1BD, REXO2, RFX2, RFXANK, RGS16, RGS17, RHBDD2, RHOBTB1, RND2, RNPS1, ROGDI, ROMO1, RPA3, RPAP3, RPE, RPGRIP1L, RPL26L1, RPL39, RPS26, RPS27L, RPS6KA6, RPUSD1, RRAGD, RRM1, RRM2, RRP1B, RSBN1, RSF1, RSRC2, RTN4R, RUFY3, RWDD1, RWDD2A, S100A14, SACK1D, SAFB, SALL1, SALL3, SAMD11, SAMHD1, SAR1A, SCAF11, SCAMP2, SCARB1, SCG3, SCIN, SCN4A, SCOC, SDF2, SEC14L1, SEC23A, SECISBP2, SEH1L, SELENBP1, SELENOK, SELENOW, SEMA3A, SEMA4G, SENP2, SEPHS2, SEPTIN6, SEPTIN8, SERPINB1, SERPING1, SETD5, SETD6, SEZ6, SFRP1, SHFL, SIRAL2, SLAIN2, SLC11A2, SLC15A1, SLC17A7, SLC23A2, SLC25A1, SLC25A13, SLC25A23, SLC25A24, SLC25A43, SLC25A5, SLC35A2, SLC35B1, SLC38A5, SLC38A7, SLC39A6, SLC44A5, SLC4A11, SLC6A8, SLC7A14, SLC7A3, SLC7A8, SLF2, SLIRP, SLTM, SMAD4, SMARCAD1, SMARCB1, SMC1A, SMCHD1, SMG1, SMIM10L2A, SMPD4, SMU1, SMURF2, SNAP23, SNCAIP, SNCB, SNRNP25, SNRPA, SNRPF, SNRPN, SNW1, SNX1, SNX11, SNX12, SNX24, SNX6, SORBS1, SOX30, SP1, SPAG1, SPAG4, SPARC, SPART, SPATA20, SPCS2, SPG21, SPIN4, SPINT2, SPSB2, SPTLC1, SRRD, SRRT, SRSF2, SRSF6, SS18L2, SSH1, ST3GAL1, ST3GAL6, ST7, STAB1, STEEP1, STK26, STK35, STK38, STOX2, STRADB, STRAP, STX7, SUMO1, SUV39H1, SWAP70, SYN1, SYNE2, SYNGR1, SYT1, SYTL1, TAB2, TAF1, TAF2, TAOK1, TBC1D16, TBC1D22A, TBC1D25, TBL1X, TCEAL8, TCF25, TCF3, TCF4, TCFL5, TCTN3, TDP1, TDP2, TEAD2, TENM3, TES, TEX10, TEX15, TFAM, TFAP2A, TFDP1, TFIP11, TGFBR3, TGIF2, THG1L, THSD7A, THUMPD1, TIE1, TIMM13, TIMM21, TIMP2, TIPIN, TJP1, TLK2, TLL2, TMEM106B, TMEM132A, TMEM147, TMEM176A, TMEM181, TMEM205, TMEM230, TMEM248, TMEM260, TMEM33, TMEM38B, TMEM87A, TMEM98, TMPO, TMPRSS11E, TNC, TNFRSF1A, TNMD, TNNT1, TNS1, TOB2, TOMM34, TP53, TP53INP2, TPD52L2, TRA2A, TRAM1, TRAPPC11, TRIB2, TRIB3, TRIM2, TRIM22, TRIM37, TRIP12, TRIP13, TRIT1, TRNT1, TSC1, TSC22D1, TSLIG3B, TSPAN11, TSPAN14, TSPAN17, TSPAN9, TSPYL2, TSR2, TSR3, TTC19, TTC33, TTLL12, TTYH3, TUB, TUBGCP2, TUBGCP4, TXNDC15, TXNDC17, TXNIP, TXNL4A, TYRO3, UBA6, UBE2A, UBE2D1, UBE2E3, UBE2G1, UBE2I, UBE2L3, UBE2R2, UBE2S, UBE3A, UBL4A, UBR2, UBR5, UBR7, UBTF, UGGT2, ULBP1, UNC119B, UPF3B, URM1, USB1, USH1C, USP11, USP2, USP39, USP44, UTP18, UTP20, VAC14, VASP, VDAC2, VIRMA, VMA21, VPS35, VPS35L, VPS50, VPS8, VRK3, VSIG10, VTA1, VTI1B, WAC, WAPL, WASHC4, WBP4, WDR11, WDR13, WDR33, WDR5, WDR74, WDR76, WDR83OS, WIZ, WNT8B, WRNIP1, WWC3, XK, XPNPEP1, XRCC1, XYLT2, YAP1, YIPF1, YLPM1, YPEL3, YTHDC2, YTHDF3, ZBED1, ZBTB17, ZC2HC1A, ZC3H13, ZC3H14, ZDHHC22, ZDHHC4, ZDHHC6, ZFC3H1, ZFP36L2, ZFP42, ZFP64, ZFX, ZFYVE16, ZFYVE26, ZMYM3, ZMYND11, ZMYND8, ZNF112, ZNF184, ZNF217, ZNF423, ZNF480, ZNF507, ZNF516, ZNF532, ZNF582, ZNF618, ZNF639, ZNF76, ZNF839, ZRANB3, ZW10, ZZEF1

Column: 42003_2025_7571_MOESM3_ESM.xls-Figure_1A-GENE_SYMBOL
Genes (1244): AAAS, AAGAB, ABCB4, ABCB7, ABCC1, ABCC5, ABCC8, ABCD1, ABCF2, ABHD5, ABL1, ABLIM1, ACAP1, ACAT1, ACER3, ACLY, ACP3, ACP5, ACTR6, ADA2, ADAM10, ADAM22, ADCK1, ADGRL4, ADIPOR2, ADISSP, ADNP2, AFF4, AGBL5, AGPAT4, AGPAT5, AK3, AKT1, ALDOC, ALG1, ALG13, ALG8, ALS2, ALYREF, ANGEL1, ANK1, ANKRD27, ANKRD65, ANOS1, ANP32E, AP3M2, AP4E1, AP5M1, APPBP2, ARAF, ARAP2, ARAP3, ARF5, ARFRP1, ARHGAP31, ARHGAP35, ARHGAP4, ARHGEF26, ARHGEF5, ARHGEF9, ARID1B, ARL2, ARL6IP5, ARMC1, ARMC8, ARMCX2, ARMCX3, ARPC3, ARRDC3, ARRDC4, ARSD, ASF1A, ASF1B, ASH2L, ASPH, ASTE1, ATAD2B, ATAD5, ATF3, ATF7IP, ATG101, ATG2B, ATG4C, ATOSB, ATP13A1, ATP2A3, ATP5MJ, ATP6AP1, ATP6V1H, ATRX, ATXN7L3, B3GALT5, B4GALT4, BAIAP2L1, BAMBI, BBC3, BBS9, BCAP31, BCL11A, BEX1, BFAR, BID, BIRC5, BLMH, BLTP3B, BMAL2, BMP2, BMPR1A, BMS1, BNIP3L, BRAP, BRAT1, BRCA1, BRD8, BRD9, BRF2, BRINP1, BRK1, BST1, BTBD7, BTN2A2, BUD23, BZW2, C12orf57, C1GALT1, C8orf33, CAB39, CACHD1, CALB1, CALML6, CAMK1G, CAPN1, CAPN7, CAPRIN2, CARM1, CARMIL1, CASP2, CASP6, CASP8, CASP8AP2, CAV1, CBL, CCAR1, CCAR2, CCDC134, CCDC88A, CCN1, CCNB2, CCNE1, CCNY, CD38, CD4, CD40, CD44, CD59, CD74, CD79B, CD99, CDC14B, CDC27, CDC34, CDC45, CDC6, CDCA4, CDCA5, CDIPT, CDK1, CDK13, CDK14, CDK17, CDK5RAP1, CDK5RAP3, CDKL5, CDKN1A, CDT1, CELSR1, CEMIP, CEMIP2, CENPM, CEP128, CEP89, CER1, CERK, CFAP20, CFDP1, CGNL1, CHCHD2, CHD1, CHD6, CHD8, CHDH, CHID1, CHMP1A, CHMP4B, CHPF2, CHPT1, CIAPIN1, CIB2, CINP, CKAP4, CLASP1, CLCN4, CLDN7, CLDND1, CLK1, CLPTM1L, CLTCL1, CMTM6, CNMD, CNOT6, CNOT7, CNTLN, CNTN1, COA4, COCH, COL11A1, COL1A2, COL4A2, COL9A3, COMMD6, COPS2, COPS3, COPS5, CORO1C, COX6A1, CPD, CPEB3, CPNE1, CPOX, CRABP2, CRAMP1, CREBBP, CRELD1, CRLS1, CRMP1, CRNKL1, CS, CSNK1D, CSNK2A2, CSRP2, CSTF1, CSTF2, CTCF, CTDSP1, CTDSP2, CTSA, CTSZ, CUL4B, CYB5A, CYB5R4, CYLD, DAD1, DAPK2, DARS2, DAZL, DBNDD1, DBP, DCPH1, DCTD, DCTN5, DCX, DDB2, DDX18, DDX49, DDX54, DECR1, DEPDC1, DERA, DERL1, DGAT2, DGCR2, DGLUCY, DGUOK, DHCR7, DHRS1, DHRS2, DHRS7, DHX29, DHX33, DIP2B, DKK3, DLEC1, DLG1, DLG3, DLST, DNMBP, DNMT3A, DOK5, DPF1, DPF2, DPM1, DPY19L3, DRG2, DSC2, DSN1, DUSP12, DYNC2I1, DYNLRB1, DYSF, E2F2, E2F3, EBI3, EBPL, ECHS1, ECI2, EDA2R, EDEM2, EDN1, EEF1A2, EEF2K, EFR3B, EIF4A3, EIF4EBP2, EIF6, ELAVL1, ELK1, ELOVL4, EMC10, EMC3, EMC9, EMD, EML1, ENPP4, EOGT, EP300, EPB41L2, EPB41L4B, EPB41L5, EPHA8, EPHX1, EPHX3, EPN1, EPS8L2, ERAL1, ERC1, ERCC8, ERGIC2, ERGIC3, ERMP1, ERP44, ERVH48-1, ESD, ESYT1, ESYT2, ETS1, ETV1, ETV5, ETV7, EXOC5, EXOSC3, EXOSC5, EXTL3, FABP3, FAM114A2, FAM120A, FAM124A, FAM13B, FAM168A, FAM199X, FAM32A, FAM3A, FAM76B, FANCI, FANCL, FAR2, FARP2, FBL, FBXL19, FBXO21, FBXO30, FCF1, FDXR, FGD1, FGF4, FGFR3, FGFR4, FGFRL1, FHL1, FIRRM, FKBP5, FLOT2, FLT4, FMR1, FNDC3A, FNIP2, FOSL2, FOXC1, FOXH1, FRG1, FSTL4, FTSJ1, FUCA2, FUNDC1, FUNDC2, FURIN, FYN, FYRD1, FZD3, GABRA3, GADD45A, GALC, GALNT1, GAPVD1, GATAD2A, GATB, GCFC2, GCLC, GCLM, GDF15, GDI1, GEMIN2, GINS1, GIPR, GIT1, GLA, GLRX2, GLRX3, GLS2, GMCL1, GMIP, GMPS, GNB5, GNS, GOLM1, GOPC, GPATCH1, GPD2, GPKOW, GPR63, GRIK3, GRIN2D, GRK3, GRPR, GRWD1, GSKIP, GSPT2, GSTO1, GSTO2, GTF3A, GUCY1B1, H1-0, HACL2, HADHA, HAS3, HCCS, HDAC3, HDAC6, HDDC2, HEATR5B, HEBP1, HEBP2, HECW1, HELLS, HEPH, HERC1, HES1, HIC2, HIPK2, HIVEP1, HIVEP2, HLA-C, HMG20A, HMG20B, HMGN5, HMMR, HNRNPH2, HPF1, HSD17B10, HSD17B6, HSF2, HTATIP2, HTR1D, HTT, HUS1, HYAL2, ICAM3, ICAM5, ID2, IDH3G, IDI1, IDS, IFNGR1, IFT88, IGBP1, IGDCC4, IGFBP4, IKBKB, IKZF2, IL32, ING3, INO80, INPP5A, INPP5D, INPP5F, INTS9, ISL1, ISOC2, ITGA5, ITM2B, ITSN1, JADE3, JAG1, JUN, KANSL3, KAT7, KCNN1, KCNN2, KCNQ2, KCNS1, KCTD10, KCTD17, KCTD3, KDELR1, KDM5A, KDM5C, KDR, KEAP1, KIF11, KIF15, KIF26A, KIF4A, KIF9, KITLG, KLHL13, KLHL4, KLHL5, KMT2A, KMT2C, KMT5B, KNOP1, KRAS, KRT19, KSR1, KXD1, L1CAM, L3MBTL2, LAMP1, LAMP2, LAMP3, LARP1B, LAS1L, LCP1, LDAF1, LGALS1, LGMN, LGR4, LIMA1, LINGO1, LPAR2, LPCAT3, LRP1, LRP4, LRP6, LRP8, LRPAP1, LRRC8A, LSM5, LSM7, LSS, LTBP1, LY75, LYRM2, LZTS2, MACROH2A1, MAEA, MAGEA4, MAGED1, MAGED2, MAML1, MAN2B1, MAN2B2, MANBAL, MAOB, MAP1B, MAP2K3, MAP2K4, MAP2K6, MAP3K13, MAP3K4, MAP7D3, MAPK14, MAPK3, MARCKS, MATR3, MBD3, MBOAT7, MBTPS2, MCRS1, MCTS2, MCUB, MCUR1, MDM2, ME1, MEA1, MED13L, MED14, MED17, MED22, MED23, MED25, MEF2A, MEGF10, MEGF8, METAP1, METTL22, MEX3C, MFAP3, MFF, MFGE8, MID1, MLH1, MMD, MON2, MORF4L1, MPRIP, MRC2, MRPL11, MRPL16, MRPL22, MRPL32, MRPL39, MRPL43, MSANTD3, MSH4, MSI2, MSL3, MSN, MTAP, MTCH1, MTIF3, MTMR2, MTMR4, MTMR7, MTRR, MXRA8, MYCBP2, MYEF2, MYH14, MYH16, MYL9, MYLIP, MYLK, MYOM2, NBDY, NBPF3, NCBP3, NCLN, NCOA1, NCOA4, NCS1, NDC80, NDRG3, NDUFA1, NECTIN1, NEDD4, NEDD4L, NEFH, NEK9, NELFCD, NELL2, NEO1, NET1, NFATC3, NFYA, NGDN, NIN, NIPA2, NKAP, NLE1, NLGN4X, NLRP2, NMRK2, NOA1, NOL11, NOMO1, NOMO3, NONO, NOP10, NOTCH3, NOX4, NPEPPS, NPLOC4, NPPB, NQO2, NRF1, NRM, NRSN2, NRXN3, NSDHL, NSMCE4A, NSUN2, NTHL1, NTMT1, NTN4, NUBP1, NUDCD3, NUMB, NUP155, NUP160, NUP205, NUP37, NUP50, NUP62, NUP88, NUP93, OARD1, OAZ2, OBI1, OCIAD2, OIP5, OPA1, ORC2, ORC6, ORMDL1, OS9, OSBPL5, OTUD5, OVGP1, OXA1L, P4HA1, PACSIN2, PAF1, PAFAH1B1, PAIP2B, PAK4, PAPSS1, PAWR, PBDC1, PBX1, PCBP2, PCDH18, PCID2, PDCD10, PDGFA, PDIA3, PDK2, PDK4, PDP1, PDPN, PEG10, PEPD, PERP, PEX5, PFDN4, PGAM1, PGRMC1, PHF20, PHF23, PHF3, PHIP, PHKA1, PHKB, PHLDA3, PHLDB1, PHLDB2, PHLPP1, PHRF1, PIAS1, PIBF1, PICALM, PIGB, PIGS, PIGU, PIH1D1, PIK3C3, PIN4, PIR, PITPNB, PITRM1, PLAU, PLAUR, PLCB4, PLCG1, PLEKHA5, PLEKHA8, PLEKHB1, PLEKHG6, PLEKHH1, PLEKHJ1, PLEKHO1, PLK2, PLK3, PLOD3, PLPPR3, PLXND1, PMPCB, PNPLA3, PNPLA4, PNPLA6, POLA1, POLB, POLD1, POLD3, POLDIP3, POLE, POLG, POLR1H, POLR2B, POLR2F, POLR2J, POLR3B, POMT2, PON2, PORCN, POU3F1, PPA1, PPP1R12A, PPP1R12B, PPP1R13B, PPP2R1B, PPP2R2A, PPP2R3C, PPP4C, PPP4R1, PPP6C, PPWD1, PRCP, PRDM1, PRDM14, PRDM4, PREX2, PRICKLE3, PRKACA, PRKAR2B, PRKCH, PRKCQ, PRKCSH, PRORP, PRPF19, PRPF38A, PRPS2, PRSS21, PRUNE2, PSEN1, PSMA3, PSMC2, PSMC5, PSMC6, PSMD5, PSMD6, PTAFR, PTGFRN, PTOV1, PTPA, PTPN13, PTPN21, PTPN4, PTPN9, PTPRA, PTPRD, PTPRS, PUDP, PVR, PYGB, RAB15, RAB17, RAB21, RAB27A, RAB2A, RAB34, RABEP1, RABEPK, RABGAP1, RABL6, RAD1, RAD18, RAD51, RAD51AP1, RAD52, RAE1, RALA, RALY, RANBP3, RAPGEF1, RASSF8, RBM12, RBM14, RBM23, RBM28, RBM3, RBM41, RBM42, RBM6, RBM7, RBP1, RBPMS, RC3H2, RCN2, RCOR2, RDX, RECQL, REPS1, REX1BD, REXO2, RFX2, RFXANK, RGS16, RGS17, RHBDD2, RHOBTB1, RND2, RNPS1, ROGDI, ROMO1, RPA3, RPAP3, RPE, RPGRIP1L, RPL26L1, RPL39, RPS26, RPS27L, RPS6KA6, RPUSD1, RRAGD, RRM1, RRM2, RRP1B, RSBN1, RSF1, RSRC2, RTN4R, RUFY3, RWDD1, RWDD2A, S100A14, SACK1D, SAFB, SALL1, SALL3, SAMD11, SAMHD1, SAR1A, SCAF11, SCAMP2, SCARB1, SCG3, SCIN, SCN4A, SCOC, SDF2, SEC14L1, SEC23A, SECISBP2, SEH1L, SELENBP1, SELENOK, SELENOW, SEMA3A, SEMA4G, SENP2, SEPHS2, SERPINB1, SERPING1, SETD5, SETD6, SEZ6, SFRP1, SHFL, SIRAL2, SLAIN2, SLC11A2, SLC15A1, SLC17A7, SLC23A2, SLC25A1, SLC25A13, SLC25A23, SLC25A24, SLC25A43, SLC25A5, SLC35A2, SLC35B1, SLC38A5, SLC38A7, SLC39A6, SLC44A5, SLC4A11, SLC6A8, SLC7A14, SLC7A3, SLC7A8, SLF2, SLIRP, SLTM, SMAD4, SMARCAD1, SMARCB1, SMC1A, SMCHD1, SMG1, SMIM10L2A, SMPD4, SMU1, SMURF2, SNCAIP, SNCB, SNRNP25, SNRPA, SNRPF, SNRPN, SNW1, SNX1, SNX11, SNX12, SNX24, SNX6, SORBS1, SOX30, SP1, SPAG1, SPAG4, SPARC, SPART, SPATA20, SPCS2, SPG21, SPIN4, SPINT2, SPSB2, SPTLC1, SRRD, SRRT, SRSF2, SRSF6, SS18L2, SSH1, ST3GAL1, ST3GAL6, ST7, STAB1, STEEP1, STK26, STK35, STK38, STOX2, STRADB, STRAP, STX7, SUMO1, SUV39H1, SWAP70, SYN1, SYNE2, SYNGR1, SYT1, SYTL1, TAB2, TAF1, TAF2, TAOK1, TBC1D16, TBC1D22A, TBC1D25, TBL1X, TCEAL8, TCF25, TCF3, TCF4, TCFL5, TCTN3, TDP1, TDP2, TEAD2, TENM3, TES, TEX10, TEX15, TFAM, TFAP2A, TFDP1, TFIP11, TGFBR3, TGIF2, THG1L, THSD7A, THUMPD1, TIE1, TIMM13, TIMM21, TIMP2, TIPIN, TJP1, TLK2, TLL2, TMEM106B, TMEM132A, TMEM147, TMEM176A, TMEM181, TMEM205, TMEM230, TMEM248, TMEM260, TMEM33, TMEM38B, TMEM87A, TMEM98, TMPO, TMPRSS11E, TNC, TNFRSF1A, TNMD, TNNT1, TNS1, TOB2, TOMM34, TP53, TP53INP2, TPD52L2, TRA2A, TRAM1, TRAPPC11, TRIB2, TRIB3, TRIM2, TRIM22, TRIM37, TRIP12, TRIP13, TRIT1, TRNT1, TSC1, TSC22D1, TSLIG3B, TSPAN11, TSPAN14, TSPAN17, TSPAN9, TSPYL2, TSR2, TSR3, TTC19, TTC33, TTLL12, TTYH3, TUB, TUBGCP2, TUBGCP4, TXNDC15, TXNDC17, TXNIP, TXNL4A, TYRO3, UBA6, UBE2A, UBE2D1, UBE2E3, UBE2G1, UBE2I, UBE2L3, UBE2R2, UBE2S, UBE3A, UBL4A, UBR2, UBR5, UBR7, UBTF, UGGT2, ULBP1, UNC119B, UPF3B, URM1, USB1, USH1C, USP11, USP2, USP39, USP44, UTP18, UTP20, VAC14, VASP, VDAC2, VIRMA, VMA21, VPS35, VPS35L, VPS50, VPS8, VRK3, VSIG10, VTA1, VTI1B, WAC, WAPL, WASHC4, WBP4, WDR11, WDR13, WDR33, WDR5, WDR74, WDR76, WDR83OS, WIZ, WNT8B, WRNIP1, WWC3, XK, XPNPEP1, XRCC1, XYLT2, YAP1, YIPF1, YLPM1, YPEL3, YTHDC2, YTHDF3, ZBED1, ZBTB17, ZC2HC1A, ZC3H13, ZC3H14, ZDHHC22, ZDHHC4, ZDHHC6, ZFC3H1, ZFP36L2, ZFP42, ZFP64, ZFX, ZFYVE16, ZFYVE26, ZMYM3, ZMYND11, ZMYND8, ZNF112, ZNF184, ZNF217, ZNF423, ZNF480, ZNF507, ZNF516, ZNF532, ZNF582, ZNF618, ZNF639, ZNF76, ZNF839, ZRANB3, ZW10, ZZEF1
